Gene lists read by software from the paper's tables and supplementary files (Rummagene). Names were converted to human gene symbols, whatever the organism studied; row order is not kept.

Genes (21): LINGO2, NBPF8, CPNE4, TENM2, SLC22A2, TP63, SEL1L2, ZNF804A, TMCO5A, SORCS1, IGSF21, KIF21A, SPATA7, NDST4, ME1, ADH7, NBPF20, NBPF9, GULP1, KLK4, BICC1
Column: MOL2-15-138-s006.xlsx-Sheet1-Unnamed_4
Caption: HC (Fig. S6 and Table S4), all genes in the top 20 DhMRs (Table **S5**)  Table S5. Genes annotated in the top 20 differential hMRs (DhMRs) of cfDNA in three comparison sets, CRC group vs HC group, CRC group vs AD group and AD group vs HC group  Click here for additional data file

Genes (9): NBPF9, NBPF8, ADH7, TP63, NBPF20, GULP1, SORCS1, SLC22A2, SPATA7
Column: MOL2-15-138-s006.xlsx-Sheet2-Unnamed_0

Genes (5): IGSF21, NDST4, ME1, CPNE4, SEL1L2
Column: MOL2-15-138-s006.xlsx-Sheet2-Unnamed_1

Genes (280): ST6GALNAC3, SLCO1B1, ADGRL3, SMIM17, SPOCK1, AGBL4, SNRPN, PID1, DLG2, UGT2B15, STXBP5L, DAB1, PYGO1, LINGO2, PPP2R2A, FGF14, LRRIQ3, FSTL5, CALB2, UNC79, NRXN1, KCNQ3, NEK1, KHDRBS2, CFHR1, DCDC1, ADAMTS17, DPP10, SORCS3, DKK2, NOL4, CNTNAP2, IGSF21, CLVS1, NSUN6, TBCK, GRM7, MACROD2, RFX4, TENM2, HNF4G, PIK3C2G, KCTD16, KCTD15, RBMS3, PRB4, LRFN5, ZNF804B, SYNDIG1, MNAT1, APBA1, NLGN1, SULF1, TMEM129, BICC1, LRRC4C, NRXN3, SPON1, CNBD1, ROBO2, NEGR1, NXPH2, USH2A, SEL1L2, KCNAB1, ADARB2, KCNIP4, PEX5L, RBFOX1, GRM1, EPHA5, MYO5B, THEMIS, CTNNA2, OR9Q1, LRP1B, LRRTM4, GLG1, GPR158, HDAC9, PDE4D, THSD7B, SNTG1, RGS7, FBLN7, KLHL1, CDH12, SLC5A8, ALK, ST6GALNAC5, SYT1, ZNF124, RIMS2, GRIA4, MMS22L, ASB18, NELL2, ADH7, ADAM32, RELN, PCDH15, SNTG2, ADAMTS18, EYA2, DNAH7, GABRG3, STARD13, CSMD3, SLC30A8, POMZP3, PTPRQ, NAALADL2, FAT3, MDGA2, NRSN1, CPNE4, GRID2, MYT1L, NELL1, ITK, ARHGAP39, SCML4, NXPE1, LHFPL3, NCKAP5, LSAMP, GDF11, SCHIP1, CFH, NALCN, STPG2, TRIM5, CFAP299, CAMK2D, TMEM132D, GRIK2, ZMAT4, UGT3A1, NDST4, LARGE1, SGCZ, CNTN3, ATRNL1, GPC5, RIMS1, DSCAM, MAGI2, KCNH7, TENM3, HS6ST3, ANO3, MTMR7, MAGI3, SYT14, HYDIN, TRPM3, KCNJ6, TMEM132C, LGSN, KCNH8, ADAM23, ROBO1, GRIA1, HCRTR2, GUCY1A2, CDH20, ADAMTS20, DCLK1, DNAH14, DPP6, TENM4, C8orf34, SYNPR, ANO4, KLK4, ZNF578, CDH8, ABCA12, LUZP2, CNTN4, NKAIN3, CDK5RAP2, CADPS, CSMD1, GRIN2A, DCC, VWC2L, SLC2A13, ADAM29, FBXL17, GALNT17, LIN7A, LRIG3, OR2M7, SLCO6A1, ZNF596, IQCJ, KRTAP24-1, GABRB3, SH3GL2, MIPOL1, DCHS2, CTNNA3, UNC5C, CNTN5, NREP, NBEA, ADAM18, KIF21A, TMEM67, PPARGC1A, SLC22A2, GALNT13, MYO16, FBXL7, CFHR4, CCDC85A, POLDIP3, AUTS2, KCNH5, NAALAD2, POM121, LAMA2, ANKS1B, CCDC178, KIAA1217, SPATA17, CA10, GALNTL6, KIAA1328, UGT2A3, SLC44A5, GPC6, GULP1, RASGRF2, NXPH1, KCNB2, SLC25A21, KCND2, OTOGL, PTPRD, STK31, SLC39A12, NTM, FOXP2, NKX2-8, ZNF804A, NBPF9, ADAMTSL1, SOX5, THSD7A, KSR2, ATP8A2, TMEM161B, PLPPR1, SPATA7, AGBL3, ZFHX4, FHIP1A, SPAG17, ANK2, GRM5, SLC35F1, CHSY3, CNTNAP5, EDIL3, COL1A2, CADM2, DSG1, PDE1C, CNTNAP4, SPAG16, SLCO1B3, SRBD1, PTPRZ1, MGAT4C, SGCD, LRRC9, ESRRG, SORCS1
Column: MOL2-15-138-s003.xlsx-Sheet_1-Unnamed_3
Caption: Table S2. Annotated genes in 4 clusters, Disease‐enriched, AD‐enriched, Disease‐lost and AD‐lost  Click here for additional data file

Paper: PMC7782095
